Source: Rummagene, which extracts columns of genes from supplementary tables. Genes are given as human symbols even where the study used another organism, and not in the table's order.

Genes (21): APOH GSTA1 HBEGF BHLHE40 EGR3 ALB SLC19A2 G6PC1 CRISPLD2 GDF15 HRG MYC MAFF CYP27B1 FOS FOSB HBB ATF3 GADD45B NFIL3 EGR1
Column: Table1.DOCX-0-Unnamed_0
Caption: Click here for additional data file

Genes (157): SPRY2 CLIC5 COL6A3 PTPRO SOCS2 CCN2 ZBTB16 PHLDA1 CXCL2 FILIP1L GALNT7 NPHS2 CYP27B1 PHLDA2 ATF3 PTGDS CHSY1 SGK1 BTG2 CCL2 ZFP36 ADM SPATA20 LAPTM5 RETREG1 MCL1 RGS3 MAFF USP2 SERPINF1 TIPARP PLAAT4 LUM IER2 HOMER1 HOMER3 RYBP PSMB9 RND3 HLA-DPA1 NFIL3 IER3 MYC HLA-DRA TGFBR3 FOSB ETS2 RCAN1 PSMB8 HMGB2 RRAD SERPINE1 CLU GADD45B NDEL1 CYP24A1 NEDD9 DNAJB1 IFRD1 CCN1 PSMB10 CISH SERPINE2 SLC19A2 JUN LDLR CD74 APOH G6PC1 FOS DUSP1 EGR1 KLF10 LIPG CAPG ALB PDK4 RCN1 PCOLCE2 IL6R KLK1 CEBPB HRG DUSP5 PVALB PROM1 SIK1 STC1 C1S BTG3 CRISPLD2 PODXL FKBP5 RAB20 CEBPD PLIN2 ELF3 PPP1R3C G0S2 TUFT1 NR4A3 RHOB CDKN1A JUNB JUND SPATA2L PLTP LTF DUSP6 TSKU UAP1 CPNE6 KLF9 NFKBIA STK17A C3 PDGFA SIRT1 CITED2 WFDC2 HBB TNFRSF12A PPP1R15A GADD45A TSC22D2 PER2 VCAM1 COL4A1 REG1A HLA-DRB1 IL32 CTSZ RGS2 PLA1A TNFRSF11B GDF15 GSTA1 EMP1 SLC20A1 CFB ZNF165 FLRT3 COL3A1 SERPING1 KLF6 EGR3 TNFAIP8 HBEGF ZFAND5 ADA2 CLDN4 GEM BHLHE40 GJA1 COL4A2 TRIB1 EIF2AK3
Column: Table4.XLSX-Sheet1-Overlapping_DEGs_between_GSE_35487_and_35488
Caption: Click here for additional data file

Genes (84): PAH GADD45B SLC22A11 SLC22A6 ZNF331 SLC27A2 CRISPLD2 AZGP1 HAO2 SLC22A8 SLC7A9 MT1G CYP4F2 SLC47A1 LRRC19 ATF3 NR4A1 EGR1 XPNPEP2 SERPINA1 SDC1 FABP1 DPEP1 MAFF HRG HBB NR4A2 SLC17A3 ALDOB HTR2B NFIL3 PCK1 ALB MT1X MGAM DPYS ECM1 FOSB APOD C1QB SOX17 TYROBP TCIM CYP27B1 DDC G6PC1 PDE4B POSTN AFM MECOM GLYAT C1QA PBLD HBEGF AGT ACE2 ALDH6A1 APOH SLC19A2 ARC RBP4 NETO2 FOS SLC10A2 BHMT2 PLG S100A2 CRYM BHMT SLC13A3 MYC IGFBP1 FBP1 GSTA1 GBA3 BNC1 EGR3 SLC2A2 BHLHE40 GDF15 APOM SLC17A1 HPD SNAI2
Column: Table3.XLSX-Sheet1-Overlapping_DEGs_between_GSE93798_and_GSE37460
Caption: Click here for additional data file

Paper: PMC9116531
